Paper: PMC12772121
Gene lists read by software from the paper's tables and supplementary files (Rummagene). Names were converted to human gene symbols, whatever the organism studied; row order is not kept.

Column: pr5c00836_si_002.xlsx-iST-Unnamed_0; pr5c00836_si_002.xlsx-ENRICH-iST-Unnamed_0; pr5c00836_si_002.xlsx-perCA-Unnamed_0; pr5c00836_si_002.xlsx-SPEED-Unnamed_0; pr5c00836_si_002.xlsx-Mag-Net-Unnamed_0
Genes (64): AGT, AMBP, CFI, SERPINA4, APOE, C8A, SERPINC1, SERPIND1, A2M, APOA4, PZP, SERPING1, GC, APOA1, CP, F2, APOD, F12, APOH, CFH, PROS1, ITIH1, HPX, SERPINA3, CPN2, PLG, APOC3, APOA2, APOC2, ORM1, SERPINA6, IGFALS, RBP4, AHSG, CFB, C6, ITIH4, HRG, C5, APOB, CLU, ITIH2, SERPINA1, C2, KLKB1, C1S, APOM, FN1, APCS, AZGP1, TF, LRG1, AFM, SERPINF2, C1R, ORM2, SAA4, IGLL5, A1BG, C3, APOC1, KNG1, C4BPA, C7
